Gene lists read by software from the paper's tables and supplementary files (Rummagene). Names were converted to human gene symbols, whatever the organism studied; row order is not kept.

Genes (1468): AARS1 AARSD1 ABCA1 ABCA2 ABCA7 ABHD14A ABHD14B ABHD15 ABHD17C ABTB1 ACAA2 ACAD8 ACADS ACAP2 ACAT1 ACAT2 ACD ACOT11 ACOX3 ACTB ACTMAP ACVR2A ACY1 ADAM10 ADAP1 ADCY3 ADCY4 ADD2 ADGRB1 ADGRE1 ADGRG5 ADIPOR1 ADISSP ADRB1 ADSL AFF4 AFG1L AGAP1 AGER AGMAT AGO1 AHCY AHNAK AHNAK2 AIG1 AIMP2 AKAP13 AKIRIN1 AKR1A1 AKT1 ALAD ALDH16A1 ALDH8A1 ALG8 ALKBH3 ALPK3 ALX1 ALYREF ANAPC15 ANKLE1 ANKRD10 ANKRD11 ANKRD12 ANKRD28 ANKRD39 ANKRD46 ANP32A ANP32B ANPEP ANTXR2 ANXA1 ANXA11 ANXA2 ANXA6 AOC2 AP1G1 AP1G2 AP2A1 AP4M1 APC2 APEH APEX2 APLP2 APOL2 APOL6 APPL2 APRT ARB2A ARFGAP3 ARHGAP15 ARHGAP9 ARHGEF1 ARHGEF16 ARHGEF39 ARHGEF7 ARHGEF9 ARID3A ARID3B ARID3C ARID4A ARID4B ARL6IP1 ARL6IP6 ARMC6 ARMC7 ARRDC1 ARSA ASB6 ASF1A ASNS ASPHD1 ASPNAT ASPSCR1 ASS1 ATAD3A ATF4 ATF6 ATG14 ATG16L1 ATG2A ATMIN ATP11A ATP1B3 ATP6V0A1 ATP6V1B2 ATP7A ATP8B3 ATRIP ATRN ATXN10 ATXN1L ATXN7L3B AVL9 AXL B2M B3GNT4 B3GNT7 B3GNT8 B3GNT9 B4GALT5 B4GAT1 BACH1 BAG2 BAIAP2 BANF1 BATF3 BCAT1 BCL11A BCL2L11 BDH1 BEX1 BHLHE22 BICD2 BICRA BLM BLZF1 BNIP3 BRCA1 BRCA2 BRD8 BRIP1 BSCL2 BTBD2 BTBD7 C1QBP C3orf62 C5orf15 C5orf24 C5orf34 C6orf120 C8orf33 C9orf40 CA14 CACYBP CAD CALHM2 CALM1 CAMK2B CANT1 CARD9 CARHSP1 CARS2 CASP3 CBR4 CBS CCDC106 CCDC117 CCDC138 CCDC180 CCDC28B CCDC34 CCDC78 CCDC88B CCDC90B CCNB2 CCND1 CCNE2 CCNG2 CCNI CCT4 CCT6A CD151 CD164 CD19 CD302 CD4 CD5 CD93 CDC25C CDC37L1 CDC42BPB CDC42EP1 CDC42EP3 CDC45 CDC6 CDCA7L CDH23 CDK10 CDK18 CDK4 CDK5 CDK5RAP2 CDK5RAP3 CDKN1A CDKN1B CDKN1C CEBPB CEBPD CENPH CENPK CENPM CENPN CEP95 CEPT1 CERS1 CETN3 CFAP119 CFD CFL2 CFP CGREF1 CHAF1A CHAF1B CHCHD3 CHCHD4 CHCHD5 CHD6 CHD7 CHEK1 CHLSN CHST14 CHURC1 CIBAR1 CITED4 CKAP4 CLEC2L CLK1 CLN6 CLPB CLPTM1 CMC1 CMC2 CMTM6 CNTLN COL8A2 COMMD4 COPRS COQ5 COQ6 CORO7-PAM16 COX20 COX7A2 COXFA4L2 CPEB2 CPLANE1 CPNE1 CPNE7 CPNE8 CPSF2 CPSF3 CPT2 CRB2 CREB3L4 CREG1 CRISPLD2 CRK CRTAP CRY2 CSF1R CSF2RB CSGALNACT2 CSNK1G1 CSPG4 CSPG5 CSRNP2 CST7 CTBP2 CTDSPL CTNNA2 CTNNAL1 CTSB CTSG CUL1 CUL7 CX3CR1 CYB561D1 CYP1B1 CYP7B1 CYTH3 D2HGDH DAG1 DAPP1 DARS2 DBN1 DBNL DCAKD DCP2 DCPS DCTD DCTPP1 DCXR DDIT3 DDX39A DDX6 DEAF1 DEF6 DEF8 DENND1A DENND2D DENND6B DEPP1 DERA DERL3 DESI1 DHPS DHRS13 DHRS4L2 DHX8 DICER1 DIPK1B DIS3 DLG4 DLL4 DNAAF5 DNAJB12 DNAJC4 DNPH1 DOCK6 DOK4 DONSON DPH5 DPYD DRC10 DROSHA DSE DSN1 DTL DTYMK DUS2 DUSP6 DUT DYNC1LI2 DYNC2I2 DYNLL2 DYRK1A E2F1 E2F8 EAF1 EAF2 EARS2 ECI1 ECM1 EEF1A2 EEF1AKMT1 EEF2KMT EFCAB11 EFCAB12 EFCAB14 EFNB1 EHD1 EHD2 EIF2D EIF4EBP1 EIF4EBP3 EIPR1 ELFN2 ELK3 ELL ELMO2 ELOA ELP6 EME1 EMILIN3 EML2 EML3 ENO3 ENOPH1 ENTR1 ENTREP3 EPG5 EPHB1 EPHX1 EPM2AIP1 EPS8L2 ERAP1 ERCC3 ERCC5 ERH ERI3 ERLIN1 ERMAP ERMARD ERMP1 ESPL1 ETFB ETV4 EVI2B EVI5 EVI5L EVL EXO1 EXOC6 EXOC7 EXOSC10 EXOSC8 EXT2 EXTL3 EZH2 F11R FADS2 FAF1 FAHD2A FAM107B FAM117A FAM161B FAM193B FAM20C FAM222B FAM3A FAM43A FANCG FANCI FARSA FARSB FASN FBF1 FBRSL1 FBXL18 FBXL20 FBXL3 FBXO11 FBXO28 FBXO30 FBXO4 FBXO41 FBXO43 FBXO9 FBXW2 FCER1G FCHO1 FCHSD2 FCSK FERMT3 FGFR1 FGFRL1 FH FHOD1 FKBP15 FKBP9 FLNA FLRT1 FLYWCH1 FMC1 FMNL1 FOS FOSL2 FOXO3 FPGS FRYL FSCN1 FSTL3 FTL FURIN FUT7 FUZ FYCO1 G6PC3 GAA GAB2 GADD45A GALE GALK1 GALNT7 GAMT GAPVD1 GAS7 GATD3 GBE1 GCAT GCHFR GCLC GDF11 GDF15 GDPD5 GGA2 GGCT GGT1 GHDC GIGYF1 GINS1 GINS2 GINS4 GJC2 GLB1 GLIPR1 GLIPR2 GLO1 GLRX GLS GLUL GMFB GMNN GMPPB GMPS GNA15 GNAL GNAT2 GNG4 GNPDA2 GNPTG GNS GPATCH2 GPATCH8 GPCPD1 GPR153 GPR160 GPRIN1 GPSM1 GPT2 GPX3 GPX7 GRIN3B GRK6 GRN GSDME GSS GTF2B GTF2IRD1 GTF3A GUF1 GXYLT1 GYS1 H2AC25 H2AJ H2BC18 H2BC5 H3-3B HAAO HADH HADHA HAPSTR1 HAUS1 HAUS6 HAUS7 HAUS8 HAX1 HBP1 HDDC2 HEBP2 HECTD1 HELZ HELZ2 HENMT1 HEXIM1 HEYL HIC2 HIF1AN HIGD2A HIKESHI HINT2 HIP1R HIPK1 HIPK2 HIPK3 HIRIP3 HLX HMBS HMGA1 HOOK2 HOOK3 HPRT1 HPS4 HRAS HRH2 HS6ST1 HSF2BP HSPH1 HYOU1 IAH1 IARS1 ICOSLG IDH1 IDH2 IDS IER5 IER5L IFITM10 IFNGR1 IFNGR2 IFT25 IGHMBP2 IL10RA IL12RB1 IL16 IL17RA IL6ST IMP4 IMPA2 IMPDH2 INAVA ING5 INKA2 INTS3 INTS7 INTS8 IP6K1 IP6K2 IPO9 IPPK IQCB1 IRAK1 IRF1 IRF3 IRF7 ISOC2 ITGA5 ITGAM ITGAX ITGB1BP1 ITGB2 ITGB4 ITM2C ITPRIP JAG2 JAK1 JTB JUN JUNB KAT14 KAT2A KBTBD11 KCND1 KCNH2 KCNJ14 KCNQ1 KDELR1 KDM5B KHDC4 KIAA1191 KIAA1614 KIF17 KIF1B KIF20A KIFBP KLC1 KLF10 KLF13 KLF2 KLF4 KLF6 KLHL11 KLHL18 KLHL20 KLHL35 KMT2B KMT5C KPNB1 KRCC1 KREMEN2 LACTB2 LAIR1 LAMP1 LAMP2 LAMP5 LAMTOR1 LAT LAT2 LBR LEF1 LETMD1 LGALS1 LGALS12 LGALS3 LGALS3BP LIG1 LLGL2 LMNA LMNB1 LMO7 LONP1 LONRF1 LONRF3 LPAR2 LPAR6 LPCAT4 LRP8 LRPAP1 LRRC34 LRRC4 LRRC4B LRRC59 LRRC8C LSM11 LSM3 LSM4 LSM5 LSM7 LTBP4 LTN1 LYN LYPLAL1 LYSMD3 MACROD1 MAD1L1 MAD2L1 MAN2B2 MANEAL MANF MAP1A MAP1LC3A MAP1LC3B MAP2K5 MAP3K1 MAP3K15 MAP3K2 MAP3K4 MAP3K6 MAP3K8 MAP4K1 MAPK1 MAPK13 MAPK14 MAPK8IP2 MAPK8IP3 MAPKAPK3 MARCKSL1 MARF1 MARK2 MATK MBD3 MCL1 MCM2 MCM3 MCM5 MCM6 MCM8 MCOLN2 MCRS1 MECR MED12 MED22 MED26 MEI1 MELK MELTF METAP1D METTL13 METTL21A METTL22 METTL26 METTL5 MFN1 MFN2 MFNG MFSD2B MGAT1 MGAT5 MGST2 MIB2 MICAL1 MICAL3 MICALL2 MIDEAS MIDN MIGA2 MIIP MINK1 MIS18A MKNK1 MKNK2 MKRN1 MLH1 MLH3 MMAB MND1 MON2 MPV17L MRPL15 MRPL17 MRPL20 MRPL23 MRPL24 MRPL3 MRPL37 MRPL40 MRPL42 MRPL54 MRPS12 MRPS15 MRPS25 MRPS28 MRPS33 MRTO4 MS4A6A MSH2 MSH6 MSRB1 MSTO1 MTF1 MTFR2 MTHFD1 MTHFD1L MTHFR MTRF1 MTRF1L MTSS1 MTSS2 MUS81 MUTYH MVB12B MVP MXD3 MYBBP1A MYBL2 MYG1 MYH14 MYL12A MYO10 MYO18A MYO1G MYSM1 NAA80 NAT10 NAV3 NCAPH NCF2 NCKIPSD NCLN NCOA2 NCOA3 NCS1 NDUFA7 NDUFC1 NEIL3 NEMP1 NEU1 NEURL1 NFE2 NFE2L1 NFE2L2 NFU1 NHERF2 NHP2 NHSL3 NINL NISCH NIT2 NKD2 NKG7 NKRF NKTR NLE1 NOTCH2 NPHP4 NPM3 NPRL3 NPTN NR1D1 NR2C2AP NRBP1 NREP NSF NT5C NTAN1 NTSR1 NUCB2 NUDCD2 NUDCD3 NUDT1 NUFIP1 NUFIP2 NUP205 NXF1 NXF3 OBSCN OBSL1 OCRL OGDH OIP5 OR2B11 ORC1 ORC5 OSBPL8 OSTM1 OVGP1 OXCT2 OXNAD1 P2RY6 P4HA1 PA2G4 PABIR2 PACS1 PAF1 PAFAH1B2 PAICS PANX1 PAQR3 PAQR4 PAQR6 PARN PARP12 PARVB PAXX PBXIP1 PCCB PDCD4 PDE4D PDIA4 PDLIM4 PDPK1 PDPR PDSS1 PEPD PER2 PFAS PFKL PGAM1 PHAF1 PHF1 PHF10 PHF14 PHF19 PHLDA1 PHLDA2 PHTF1 PHTF2 PI4K2B PIAS4 PICALM PIGP PIH1D1 PIK3C2A PINLYP PIP5K1C PITPNM1 PITX1 PKD1 PKMYT1 PKN2 PKN3 PLA2G4A PLAC8 PLAUR PLBD2 PLCG1 PLD3 PLD6 PLEC PLEK PLEKHM1 PLEKHO1 PLEKHO2 PLIN2 PLIN4 PLK4 PLOD3 PLPPR2 PMF1 PMM1 PMVK PNRC1 PNRC2 POC1A POLA1 POLA2 POLD1 POLD2 POLDIP2 POLE2 POLQ POLR1E POLR3A POLR3H POLR3K POLRMT POR POU2F3 PPARD PPFIA3 PPIB PPIH PPIP5K2 PPP1R27 PPP2CB PRAF2 PRAM1 PRCC PRDM1 PRDM2 PREB PRIMPOL PRKAB2 PRKACA PRKAR1A PRKCA PRKDC PRMT1 PRMT2IP PRMT3 PRMT5 PRPS1 PRR19 PRR5 PRSS57 PSMA5 PSMB8 PSMC3 PSME3IP1 PSMG1 PSMG3 PSPN PSRC1 PTAFR PTGER3 PTGER4 PTOV1 PTPRE PTPRF PTPRJ PTRHD1 PTTG1IP PUM3 PURB PUS7 PXN PYCR3 PYGL PYURF QNG1 QPCTL QTGAL R3HDM2 RAB11FIP3 RAB3D RAB40C RAB43 RAB5B RABGAP1 RAC3 RAD23A RAD51 RAD51D RAD54L RAMAC RANBP1 RANGAP1 RANGRF RAPGEFL1 RASA4B RASSF1 RBBP5 RBCK1 RBM47 RBSN RC3H1 RCBTB2 RCC1 RCCD1 RCOR1 REEP4 RESF1 RET REXO5 RFC2 RFC3 RFT1 RFX1 RFX3 RGMA RHBDF1 RHBDL1 RHOF RIBC2 RIC1 RICTOR RILP RIN1 RIOK3 RIPOR1 RMDN1 RMI1 RMI2 RNF103-CHMP3 RNF139 RNF149 RNF19B RO60 ROBO3 RPL36A RPL6 RPS6KA3 RPS6KA4 RPS6KB1 RRAGA RRM1 RRM2B RRP1 RRP7A RSRP1 RTEL1 RTKN RTL5 RUBCNL RUMY4 RUNX2 RUSC1 RUSF1 RUVBL1 RYBP S100A11 S100A6 S100PBP SAMHD1 SAR1B SASH1 SASH3 SC5D SCARF2 SCCPDH SCD SCFD1 SCLY SCMH1 SCRIB SDC1 SDC4 SDCBP SDCCAG8 SDE2 SDR39U1 SDS SEC23A SELPLG SEMA4A SEMA6B SEMA7A SENP2 SEPHS1 SERINC1 SERPINB10 SESN1 SETD7 SH2B3 SH3BP5L SH3GLB2 SHANK1 SIK1 SIN3B SIPA1 SIRT5 SIVA1 SLA SLC12A4 SLC12A6 SLC12A8 SLC17A9 SLC1A5 SLC25A1 SLC25A19 SLC25A4 SLC25A42 SLC25A44 SLC25A46 SLC33A2 SLC35D2 SLC37A2 SLC37A4 SLC38A2 SLC38A5 SLC38A7 SLC39A13 SLC43A1 SLC45A4 SLC4A5 SLC50A1 SLC66A1 SLCO4A1 SLITRK5 SMAD3 SMC4 SMG5 SMG9 SMNDC1 SMTN SMYD3 SNAPC5 SNN SNRK SNRPA SNRPB SNRPD1 SNTB2 SNX19 SOCS6 SORBS3 SORD SOX4 SPATA2 SPCS1 SPG11 SPN SPRING1 SPTBN5 SPTLC2 SQSTM1 SRC SRGN SRI SRM SRSF9 SSBP3 SSH1 ST3GAL2 ST3GAL3 ST3GAL4 ST8SIA4 STAB2 STAR STAT2 STAT3 STK17B STK40 STOML2 STRADA STX11 STX6 STXBP3 STYXL1 SUDS3 SUSD3 SYNC SYNM SYT2 SYTL1 TAB3 TADA3 TAF1 TAF2 TAF7 TAGAP TAPT1 TARBP1 TARS2 TAS1R3 TASOR TBC1D2 TBC1D20 TBC1D8 TBCC TBCD TCF3 TCF7 TCHH TCTN1 TDP1 TDRD7 TEAD2 TEC TECPR1 TECR TEDC1 TEDC2 TEP1 TEPSIN TERT TESMIN TEX264 TFAP4 TFDP1 TFR2 TGFBI TGFBR1 TGM4 THAP4 THBD THEMIS2 THTPA THYN1 TIGD5 TIMM10 TIMM9 TIMMDC1 TIMP1 TIMP3 TIPARP TK1 TKT TLCD1 TLCD3A TLE5 TLR2 TMBIM4 TMEM127 TMEM132A TMEM184C TMEM201 TMEM223 TMEM229B TMEM38B TMEM42 TMEM63A TMEM63B TNFAIP1 TNFAIP2 TNFRSF10B TNFRSF1A TNFSF9 TNRC6A TOB1 TOB2 TOLLIP TOM1 TONSL TOP1MT TOR1B TOR3A TOX4 TP53BP2 TP53I11 TP53INP1 TP53INP2 TP73 TPCN1 TPCN2 TPP1 TPRG1L TPST2 TRAFD1 TRAM1 TRAP1 TRAPPC5 TREML1 TRHDE TRIB1 TRIB3 TRIM65 TRIP13 TRPM4 TRPS1 TRPT1 TSC22D2 TSC22D3 TSPAN4 TSPYL4 TTC14 TTC28 TTC4 TTPAL TUBA8 TUBB3 TULP4 TUT7 TWF1 TYMP TYMS TYSND1 U2AF1 UBALD2 UBASH3B UBE2H UBE2I UBE2T UBE4A UBFD1 UBIAD1 UBL4A UBR1 UBR7 UBXN7 UCHL5 UFD1 ULK4 UNG UPF3A UQCC2 UROS USF3 USP32 USP40 UTP25 VAPA VARS1 VASN VEGFB VILL VIM VOPP1 VPS33A VRK1 VSIG2 WASHC4 WDFY3 WDR26 WDR37 WDR4 WDR5 WDR54 WDR62 WDR90 WNK4 WNT3 WNT7B WWP2 XBP1 XPOT XRCC3 XRN1 XTBD1 YARS1 YARS2 YEATS4 YJU2 YPEL3 YTHDF3 YWHAZ ZAR1 ZBTB34 ZBTB42 ZBTB43 ZC3HAV1 ZCCHC2 ZCWPW1 ZDHHC11 ZDHHC21 ZDHHC7 ZFAND5 ZFHX2 ZFP36L1 ZFP69 ZFYVE1 ZMIZ1 ZNF217 ZNF219 ZNF367 ZNF414 ZNF444 ZNF451 ZNF469 ZNF526 ZNF672 ZNF689 ZNF692 ZNF695 ZNF76 ZNF770 ZNF791 ZNF85 ZP3
Column: 41419_2021_3738_MOESM2_ESM.xls-PAF1_Direct_targets-ENSEMBL
Caption: Supplemental gene expression excel file

Genes (1463): AARS1 AARSD1 ABCA1 ABCA2 ABCA7 ABHD14A ABHD14B ABHD15 ABHD17C ABTB1 ACAA2 ACAD8 ACADS ACAP2 ACAT1 ACAT2 ACD ACOT11 ACOX3 ACTB ACTMAP ACVR2A ACY1 ADAM10 ADAP1 ADCY3 ADCY4 ADD2 ADGRB1 ADGRE1 ADGRG5 ADIPOR1 ADISSP ADRB1 ADSL AFF4 AFG1L AGAP1 AGER AGMAT AGO1 AHCY AHNAK AHNAK2 AIG1 AIMP2 AKAP13 AKIRIN1 AKR1A1 AKT1 ALAD ALDH16A1 ALDH8A1 ALG8 ALKBH3 ALPK3 ALX1 ALYREF ANAPC15 ANKLE1 ANKRD10 ANKRD11 ANKRD12 ANKRD28 ANKRD39 ANKRD46 ANP32A ANP32B ANPEP ANTXR2 ANXA1 ANXA11 ANXA2 ANXA6 AOC2 AP1G1 AP1G2 AP2A1 AP4M1 APC2 APEH APEX2 APLP2 APOL2 APOL6 APPL2 APRT ARB2A ARFGAP3 ARHGAP15 ARHGAP9 ARHGEF1 ARHGEF16 ARHGEF39 ARHGEF7 ARHGEF9 ARID3A ARID3B ARID3C ARID4A ARID4B ARL6IP1 ARL6IP6 ARMC6 ARMC7 ARRDC1 ARSA ASB6 ASF1A ASNS ASPHD1 ASPNAT ASPSCR1 ASS1 ATAD3A ATF4 ATF6 ATG14 ATG16L1 ATG2A ATMIN ATP11A ATP1B3 ATP6V0A1 ATP6V1B2 ATP7A ATP8B3 ATRIP ATRN ATXN10 ATXN1L ATXN7L3B AVL9 AXL B2M B3GNT4 B3GNT7 B3GNT8 B3GNT9 B4GALT5 B4GAT1 BACH1 BAG2 BAIAP2 BANF1 BATF3 BCAT1 BCL11A BCL2L11 BDH1 BEX1 BHLHE22 BICD2 BICRA BLM BLZF1 BNIP3 BRCA1 BRCA2 BRD8 BRIP1 BSCL2 BTBD2 BTBD7 C1QBP C3orf62 C5orf15 C5orf24 C5orf34 C6orf120 C8orf33 C9orf40 CA14 CACYBP CAD CALHM2 CALM1 CAMK2B CANT1 CARD9 CARHSP1 CARS2 CASP3 CBR4 CBS CCDC106 CCDC117 CCDC138 CCDC180 CCDC28B CCDC34 CCDC78 CCDC88B CCDC90B CCNB2 CCND1 CCNE2 CCNG2 CCNI CCT4 CCT6A CD151 CD164 CD19 CD302 CD4 CD5 CD93 CDC25C CDC37L1 CDC42BPB CDC42EP1 CDC42EP3 CDC45 CDC6 CDCA7L CDH23 CDK10 CDK18 CDK4 CDK5 CDK5RAP2 CDK5RAP3 CDKN1A CDKN1B CDKN1C CEBPB CEBPD CENPH CENPK CENPM CENPN CEP95 CEPT1 CERS1 CETN3 CFAP119 CFD CFL2 CFP CGREF1 CHAF1A CHAF1B CHCHD3 CHCHD4 CHCHD5 CHD6 CHD7 CHEK1 CHLSN CHST14 CHURC1 CIBAR1 CITED4 CKAP4 CLEC2L CLK1 CLN6 CLPB CLPTM1 CMC1 CMC2 CMTM6 CNTLN COL8A2 COMMD4 COPRS COQ5 COQ6 CORO7-PAM16 COX20 COX7A2 COXFA4L2 CPEB2 CPLANE1 CPNE1 CPNE7 CPNE8 CPSF2 CPSF3 CPT2 CRB2 CREB3L4 CREG1 CRISPLD2 CRK CRTAP CRY2 CSF1R CSF2RB CSGALNACT2 CSNK1G1 CSPG4 CSPG5 CSRNP2 CST7 CTBP2 CTDSPL CTNNA2 CTNNAL1 CTSB CTSG CUL1 CUL7 CX3CR1 CYB561D1 CYP1B1 CYP7B1 CYTH3 D2HGDH DAG1 DAPP1 DARS2 DBN1 DBNL DCAKD DCP2 DCPS DCTD DCTPP1 DCXR DDIT3 DDX39A DDX6 DEAF1 DEF6 DEF8 DENND1A DENND2D DENND6B DEPP1 DERA DERL3 DESI1 DHPS DHRS13 DHRS4L2 DICER1 DIPK1B DIS3 DLG4 DLL4 DNAAF5 DNAJB12 DNAJC4 DNPH1 DOCK6 DOK4 DONSON DPH5 DPYD DRC10 DROSHA DSE DSN1 DTL DTYMK DUS2 DUSP6 DUT DYNC1LI2 DYNC2I2 DYNLL2 DYRK1A E2F1 E2F8 EAF1 EAF2 EARS2 ECI1 ECM1 EEF1A2 EEF1AKMT1 EEF2KMT EFCAB11 EFCAB12 EFCAB14 EFNB1 EHD1 EHD2 EIF2D EIF4EBP1 EIF4EBP3 EIPR1 ELFN2 ELK3 ELL ELMO2 ELOA ELP6 EME1 EMILIN3 EML2 EML3 ENO3 ENOPH1 ENTR1 ENTREP3 EPG5 EPHB1 EPHX1 EPM2AIP1 EPS8L2 ERAP1 ERCC3 ERCC5 ERH ERI3 ERLIN1 ERMAP ERMARD ERMP1 ESPL1 ETFB ETV4 EVI2B EVI5 EVI5L EVL EXO1 EXOC6 EXOC7 EXOSC10 EXOSC8 EXT2 EXTL3 EZH2 F11R FADS2 FAF1 FAHD2A FAM107B FAM117A FAM161B FAM193B FAM20C FAM222B FAM3A FAM43A FANCG FANCI FARSA FARSB FASN FBF1 FBRSL1 FBXL18 FBXL20 FBXL3 FBXO11 FBXO28 FBXO30 FBXO4 FBXO41 FBXO43 FBXO9 FBXW2 FCER1G FCHO1 FCHSD2 FCSK FERMT3 FGFR1 FGFRL1 FH FHOD1 FKBP15 FKBP9 FLNA FLRT1 FLYWCH1 FMC1 FMNL1 FOS FOSL2 FOXO3 FPGS FRYL FSCN1 FSTL3 FTL FURIN FUT7 FUZ FYCO1 G6PC3 GAA GAB2 GADD45A GALE GALK1 GALNT7 GAMT GAPVD1 GATD3 GBE1 GCAT GCHFR GCLC GDF11 GDF15 GDPD5 GGA2 GGCT GGT1 GHDC GIGYF1 GINS1 GINS2 GINS4 GJC2 GLB1 GLIPR1 GLIPR2 GLO1 GLRX GLS GLUL GMFB GMNN GMPPB GMPS GNA15 GNAL GNAT2 GNG4 GNPDA2 GNPTG GNS GPATCH2 GPATCH8 GPCPD1 GPR153 GPR160 GPRIN1 GPSM1 GPT2 GPX3 GPX7 GRIN3B GRK6 GRN GSDME GSS GTF2B GTF2IRD1 GTF3A GUF1 GXYLT1 GYS1 H2AC25 H2AJ H2BC18 H2BC5 H3-3B HAAO HADH HADHA HAPSTR1 HAUS1 HAUS6 HAUS7 HAUS8 HAX1 HBP1 HDDC2 HEBP2 HECTD1 HELZ HELZ2 HENMT1 HEXIM1 HEYL HIC2 HIF1AN HIGD2A HIKESHI HINT2 HIP1R HIPK1 HIPK2 HIPK3 HIRIP3 HLX HMBS HMGA1 HOOK2 HOOK3 HPRT1 HPS4 HRAS HRH2 HS6ST1 HSF2BP HSPH1 HYOU1 IAH1 IARS1 ICOSLG IDH1 IDH2 IDS IER5 IER5L IFITM10 IFNGR1 IFNGR2 IFT25 IGHMBP2 IL10RA IL12RB1 IL16 IL17RA IL6ST IMP4 IMPA2 IMPDH2 INAVA ING5 INKA2 INTS3 INTS7 INTS8 IP6K1 IP6K2 IPO9 IPPK IQCB1 IRAK1 IRF1 IRF3 IRF7 ISOC2 ITGA5 ITGAM ITGAX ITGB1BP1 ITGB2 ITGB4 ITM2C ITPRIP JAG2 JAK1 JTB JUN JUNB KAT14 KAT2A KBTBD11 KCND1 KCNH2 KCNJ14 KCNQ1 KDELR1 KDM5B KHDC4 KIAA1191 KIAA1614 KIF17 KIF1B KIF20A KIFBP KLC1 KLF10 KLF13 KLF2 KLF4 KLF6 KLHL11 KLHL18 KLHL20 KLHL35 KMT2B KMT5C KPNB1 KRCC1 KREMEN2 LACTB2 LAIR1 LAMP1 LAMP2 LAMP5 LAMTOR1 LAT LAT2 LBR LEF1 LETMD1 LGALS1 LGALS12 LGALS3 LGALS3BP LIG1 LLGL2 LMNA LMNB1 LMO7 LONP1 LONRF1 LONRF3 LPAR2 LPAR6 LPCAT4 LRP8 LRPAP1 LRRC34 LRRC4 LRRC4B LRRC59 LRRC8C LSM11 LSM3 LSM5 LSM7 LTBP4 LTN1 LYN LYPLAL1 LYSMD3 MACROD1 MAD1L1 MAD2L1 MAN2B2 MANEAL MANF MAP1A MAP1LC3A MAP1LC3B MAP2K5 MAP3K1 MAP3K15 MAP3K2 MAP3K4 MAP3K6 MAP3K8 MAP4K1 MAPK1 MAPK13 MAPK14 MAPK8IP2 MAPK8IP3 MAPKAPK3 MARCKSL1 MARF1 MARK2 MATK MCL1 MCM2 MCM3 MCM5 MCM6 MCM8 MCOLN2 MCRS1 MECR MED12 MED22 MED26 MEI1 MELK MELTF METAP1D METTL13 METTL21A METTL22 METTL26 METTL5 MFN1 MFN2 MFNG MFSD2B MGAT1 MGAT5 MGST2 MIB2 MICAL1 MICAL3 MICALL2 MIDEAS MIDN MIGA2 MIIP MINK1 MIS18A MKNK1 MKNK2 MKRN1 MLH1 MLH3 MMAB MND1 MON2 MPV17L MRPL15 MRPL17 MRPL20 MRPL23 MRPL24 MRPL3 MRPL37 MRPL40 MRPL42 MRPL54 MRPS12 MRPS15 MRPS25 MRPS28 MRPS33 MRTO4 MS4A6A MSH2 MSH6 MSRB1 MSTO1 MTF1 MTFR2 MTHFD1 MTHFD1L MTHFR MTRF1 MTRF1L MTSS1 MTSS2 MUS81 MUTYH MVB12B MVP MXD3 MYBBP1A MYBL2 MYG1 MYH14 MYL12A MYO10 MYO18A MYO1G MYSM1 NAA80 NAT10 NAV3 NBL1 NCAPH NCF2 NCKIPSD NCLN NCOA2 NCOA3 NCS1 NDUFA7 NDUFC1 NEIL3 NEMP1 NEU1 NEURL1 NFE2 NFE2L1 NFE2L2 NFU1 NHERF2 NHP2 NHSL3 NINL NISCH NIT2 NKD2 NKG7 NKRF NKTR NLE1 NOTCH2 NPEPL1 NPHP4 NPM3 NPRL3 NPTN NR1D1 NR2C2AP NRBP1 NREP NSF NT5C NTAN1 NTSR1 NUCB2 NUDCD2 NUDCD3 NUDT1 NUFIP1 NUFIP2 NUP205 NXF1 NXF3 OBSCN OBSL1 OCRL OGDH OIP5 OR2B11 ORC1 ORC5 OSBPL8 OSTM1 OVGP1 OXCT2 OXNAD1 P2RY6 P4HA1 PA2G4 PABIR2 PACS1 PAF1 PAFAH1B2 PAICS PANX1 PAQR3 PAQR4 PAQR6 PARN PARP12 PARVB PAXX PBXIP1 PCCB PDCD4 PDE4D PDIA4 PDLIM4 PDPK1 PDPR PDSS1 PEPD PER2 PFAS PFKL PGAM1 PHAF1 PHF1 PHF10 PHF14 PHF19 PHLDA1 PHLDA2 PHTF1 PHTF2 PI4K2B PIAS4 PICALM PIGP PIH1D1 PIK3C2A PINLYP PIP5K1C PITPNM1 PITX1 PKD1 PKMYT1 PKN2 PKN3 PLA2G4A PLAC8 PLAUR PLBD2 PLCG1 PLD3 PLD6 PLEC PLEK PLEKHM1 PLEKHO1 PLEKHO2 PLIN2 PLIN4 PLK4 PLOD3 PLPPR2 PMF1 PMM1 PMVK PNRC1 PNRC2 POC1A POLA1 POLA2 POLD1 POLD2 POLDIP2 POLE2 POLQ POLR1E POLR3A POLR3H POLR3K POLRMT POR POU2F3 PPARD PPFIA3 PPIB PPIH PPIP5K2 PPP1R27 PPP2CB PRAF2 PRAM1 PRCC PRDM1 PRDM2 PREB PRIMPOL PRKAB2 PRKACA PRKAR1A PRKCA PRKDC PRMT1 PRMT2IP PRMT3 PRMT5 PRPS1 PRR19 PRR5 PRSS57 PSMA5 PSMB8 PSMC3 PSME3IP1 PSMG1 PSMG3 PSPN PSRC1 PTAFR PTGER3 PTGER4 PTOV1 PTPRE PTPRF PTPRJ PTRHD1 PTTG1IP PUM3 PURB PUS7 PXN PYCR3 PYGL PYURF QNG1 QPCTL QTGAL R3HDM2 RAB11FIP3 RAB3D RAB40C RAB43 RABGAP1 RAC3 RAD23A RAD51 RAD51D RAD54L RAMAC RANBP1 RANGAP1 RANGRF RAPGEFL1 RASA4B RASSF1 RBBP5 RBCK1 RBM47 RBSN RC3H1 RCBTB2 RCC1 RCCD1 RCOR1 REEP4 RESF1 RET REXO5 RFC2 RFC3 RFT1 RFX1 RFX3 RGMA RHBDF1 RHBDL1 RHOF RIBC2 RIC1 RICTOR RILP RIN1 RIOK3 RIPOR1 RMDN1 RMI1 RMI2 RNF103-CHMP3 RNF139 RNF149 RNF19B RO60 ROBO3 RPL36A RPS6KA3 RPS6KA4 RPS6KB1 RRAGA RRM1 RRM2B RRP1 RRP7A RSRP1 RTEL1 RTKN RTL5 RUBCNL RUMY4 RUNX2 RUSC1 RUSF1 RUVBL1 RYBP S100A11 S100A6 S100PBP SAMHD1 SAR1B SASH1 SASH3 SC5D SCARF2 SCCPDH SCD SCFD1 SCLY SCMH1 SCRIB SDC1 SDC4 SDCBP SDCCAG8 SDE2 SDR39U1 SDS SEC23A SELPLG SEMA4A SEMA6B SEMA7A SENP2 SEPHS1 SERINC1 SERPINB10 SESN1 SETD7 SH2B3 SH3BP5L SH3GLB2 SHANK1 SIK1 SIN3B SIPA1 SIRT5 SIVA1 SLA SLC12A4 SLC12A6 SLC12A8 SLC17A9 SLC1A5 SLC25A1 SLC25A19 SLC25A4 SLC25A42 SLC25A44 SLC25A46 SLC33A2 SLC35D2 SLC37A2 SLC37A4 SLC38A2 SLC38A5 SLC38A7 SLC39A13 SLC43A1 SLC45A4 SLC4A5 SLC50A1 SLC66A1 SLCO4A1 SLITRK5 SMAD3 SMC4 SMG5 SMG9 SMNDC1 SMTN SMYD3 SNAPC5 SNN SNRK SNRPA SNRPB SNRPD1 SNTB2 SNX19 SOCS6 SORBS3 SORD SOX4 SPATA2 SPCS1 SPG11 SPN SPRING1 SPTBN5 SPTLC2 SQSTM1 SRC SRGN SRI SRM SRSF9 SSBP3 SSH1 ST3GAL2 ST3GAL3 ST3GAL4 ST8SIA4 STAB2 STAR STAT2 STAT3 STK17B STK40 STOML2 STRADA STX11 STX6 STXBP3 STYXL1 SUDS3 SUSD3 SYNC SYNM SYT2 SYTL1 TAB3 TADA3 TAF1 TAF2 TAF7 TAGAP TAPT1 TARBP1 TARS2 TAS1R3 TASOR TBC1D2 TBC1D20 TBC1D8 TBCC TBCD TCF3 TCF7 TCHH TCTN1 TDP1 TDRD7 TEAD2 TEC TECPR1 TECR TEDC1 TEDC2 TEP1 TEPSIN TERT TESMIN TEX264 TFAP4 TFDP1 TFR2 TGFBI TGFBR1 TGM4 THAP4 THBD THEMIS2 THTPA THYN1 TIGD5 TIMM10 TIMM9 TIMMDC1 TIMP1 TIMP3 TIPARP TK1 TKT TLCD1 TLCD3A TLE5 TLR2 TMBIM4 TMEM127 TMEM132A TMEM184C TMEM201 TMEM229B TMEM38B TMEM42 TMEM63A TMEM63B TNFAIP1 TNFAIP2 TNFRSF10B TNFRSF1A TNFSF9 TNRC6A TOB1 TOB2 TOLLIP TOM1 TONSL TOP1MT TOR1B TOR3A TOX4 TP53BP2 TP53I11 TP53INP1 TP53INP2 TP73 TPCN1 TPCN2 TPP1 TPRG1L TPST2 TRAFD1 TRAM1 TRAP1 TRAPPC5 TREML1 TRHDE TRIB1 TRIB3 TRIM65 TRIP13 TRPM4 TRPS1 TRPT1 TSC22D2 TSC22D3 TSPAN4 TSPYL4 TTC14 TTC28 TTC4 TTPAL TUBA8 TUBB3 TULP4 TUT7 TWF1 TYMP TYMS TYSND1 U2AF1 UBALD2 UBASH3B UBE2H UBE2I UBE2T UBE4A UBFD1 UBIAD1 UBL4A UBR1 UBR7 UBXN7 UCHL5 UFD1 ULK4 UNG UPF3A UQCC2 UROS USF3 USP32 USP40 UTP25 VAPA VARS1 VASN VEGFB VILL VIM VOPP1 VPS33A VRK1 VSIG2 WASHC4 WDFY3 WDR26 WDR37 WDR4 WDR5 WDR54 WDR62 WDR90 WNK4 WNT3 WNT7B WWP2 XBP1 XPOT XRCC3 XRN1 XTBD1 YARS1 YARS2 YEATS4 YJU2 YPEL3 YTHDF3 YWHAZ ZAR1 ZBTB34 ZBTB42 ZBTB43 ZC3HAV1 ZCCHC2 ZCWPW1 ZDHHC11 ZDHHC21 ZDHHC7 ZFAND5 ZFHX2 ZFP36L1 ZFP69 ZFYVE1 ZMIZ1 ZNF217 ZNF219 ZNF367 ZNF414 ZNF444 ZNF451 ZNF469 ZNF526 ZNF672 ZNF689 ZNF692 ZNF695 ZNF76 ZNF770 ZNF791 ZNF85 ZP3
Column: 41419_2021_3738_MOESM2_ESM.xls-PAF1_Direct_targets-HGNC_SYMBOL
Caption: Supplemental gene expression excel file

Paper: PMC8175737
